Paper: PMC11035138 (part 1 of 2)
Source: Rummagene, which extracts columns of genes from supplementary tables. Genes are given as human symbols even where the study used another organism, and not in the table's order.

Column: 13058_2024_1826_MOESM2_ESM.xlsx-clust6vs8-Supplementary_Table_1B_Differential_expression_analysis_of_MyBrCa_Cluster_6_vs_Cluster_8
Genes (116): ABCA12, ACKR4, ADM, ADTRP, AGR3, ANGPTL1, ANGPTL4, BPIFB1, C4A, CALB2, CAPN13, CCL21, CD79A, CD79B, CHST8, CLCA2, CNFN, COL11A2, COL7A1, COLGALT2, CORO6, CP, CPA4, CRACD, CRTAC1, CSTA, CXCL17, CYP26B1, CYP3A5, CYP4F11, DIO1, DKK1, DMKN, DNAH17, ECRG4, EFR3B, EIF5AL1, EMID1, FLRT3, FST, GLYATL1, GLYATL2, GPAT2, GRM4, GZMK, HBB, HES2, HLA-DQA2, IDO1, IGLL5, IL20RB, IRX4, ITGA9, KRT14, KRT16, KRT86, L1CAM, LGALS2, LIPH, LOC102723407, LSAMP, M1AP, MACC1, MMP10, MYBPC1, MYCN, MYOZ1, MZB1, NCMAP, NEURL1, NLRP2, NTRK2, OGN, OR2I1, PCDHB3, PCDHB9, PCDHGA6, PGBD5, PGCKA1, PGF, PKP1, PLA2G4A, PLPPR3, PRR4, PTGDS, PTHLH, PTPRH, RBP5, REM1, RPS26, S100A9, SACK1A, SCGB1D2, SCGB2A2, SCNN1G, SDK2, SEMA5B, SERPINE1, SLC2A12, SLC44A4, SYT1, TCN1, THRSP, THSD7B, TMC5, TMEM100, TMEM45A, TMPRSS4, TMT1B, TNNI2, TNNT1, UCHL1, VWA2, WNK2, WNT2B, ZNF683

Column: 13058_2024_1826_MOESM2_ESM.xlsx-clust2vs7-Supplementary_Table_1C_Differential_expression_analysis_of_MyBrCa_Cluster_2_vs_Cluster_7
Genes (203): ABCA10, ABCA8, ABCA9, ABCB1, ABCC2, ABCD2, ABI3BP, ACKR1, ACVR1C, ADCYAP1R1, ADH1B, ADH1C, ADIPOQ, AGR2, AGT, AKAP19, AKR1C2, ALOX15B, ANGPTL1, APLN, APLP1, APOD, ASPHD1, ATP1A2, BANK1, BBOX1, BCL11A, BCL11B, BHLHE22, BMPR1B, BPIFB1, BTLA, C7, CA2, CADM3, CAPN6, CAVIN2, CCL19, CCNP, CCR7, CD19, CD1C, CD1E, CD209, CD3G, CD40LG, CD79A, CD79B, CFP, CHAD, CHRDL1, CHST8, CIDEC, CLCA2, CLEC10A, COL11A1, COL14A1, COL4A3, COL4A4, COL6A6, COX6C, CPB1, CR1, CXCL2, DEFB1, DHFR, DNAJC12, DNASE1L3, ECM1, ECRG4, EEF1A2, EIF5AL1, ENPP3, ENTPD8, EOMES, FAM107A, FAM13C, FAT2, FCER1A, FCRL3, FCRLA, FCRLB, FDCSP, FGF10, FMO2, FREM1, FSIP1, G0S2, GABRP, GDF9, GIPC2, GLUD2, GLYATL2, GPD1, GPR171, GZMK, H1-2, H2AJ, HNRNPA1L3, HSPB6, IGF1, IGSF10, IKZF3, IL33, IL7R, INMT, INSYN2A, IRF4, ITIH5, ITK, JCHAIN, KCNA3, KCNH2, KCNIP2, KCNK3, LAMP3, LAX1, LCN12, LCN2, LIPG, LOC102723407, LPL, LSAMP, LYVE1, MAB21L1, MEGF10, MEOX1, MMP11, MMRN1, MS4A1, MT1G, MUCL1, NELL2, NEURL1, NKAIN1, ODAD3, OGN, OSR1, PARP15, PCOLCE2, PDE3B, PI16, PLA2G2A, PLA2G2D, PLAC8, PLIN1, PLIN4, PLP1, POU2AF1, PPP1R14C, PPP1R16B, PRKCB, PROM1, PRSS12, PTGDS, PTGFR, PTX3, RARRES1, RASGRP2, RBP4, RDH16, RELN, RGS11, RHBDL1, RIPOR2, RSPO3, S100A8, S100B, SAA1, SAA2, SAMD5, SCARA5, SCGB1D2, SCGB2A1, SELL, SELP, SFRP1, SH2D1A, SLAMF6, SLC16A7, SLC19A3, SLC22A3, SLFN12L, SLITRK6, SOX10, SPIB, STAC2, SVEP1, SYNM, SYP, SYT13, TACR1, THEMIS, TLR10, TMEM100, TMPRSS6, TNNT1, TNXB, TPRG1, TRAT1, UNC13A, XCR1, ZNF831

Column: 13058_2024_1826_MOESM2_ESM.xlsx-clust1vs6-Supplementary_Table_1D_Differential_expression_analysis_of_MyBrCa_Cluster_1_vs_Cluster_6
Genes (570): AARD, AASS, ABCA4, ABCC2, ABHD14A, ACAP1, ACER2, ACKR1, ACSL6, ACTL10, ADAMTS16, ADAMTS3, ADAMTS6, ADGRG2, ADGRV1, ADTRP, AHRR, AIF1, ANGPT1, ANKRD36, ANKRD36B, ANKRD36C, ANLN, ANTKMT, APBA1, APCDD1L, APOC1, APOE, ARHGAP20, ARHGAP29, ARHGAP4, ARHGAP5, ARL13B, ARL2, ARSJ, ASAP2, ASPHD1, ATF5, ATL1, ATOX1, ATP13A3, ATP13A4, ATP5F1D, ATP5F1E, ATP5ME, ATP6V0D2, AZGP1, BABAM1, BAIAP2L2, BATF, BATF2, BBS10, BCL2A1, BHMT2, BIN1, BLOC1S1, BMP7, BMPR1B, BRMS1, BST2, C12orf57, C1QA, C1QB, C1QTNF1, C1orf122, C3orf70, CA8, CACHD1, CARD16, CASP8AP2, CASQ2, CCDC137, CCDC28B, CCDC39, CCDC85B, CCDC88B, CCL13, CCL19, CCL21, CCL28, CCNE2, CD109, CD19, CD2, CD27, CD3D, CD3E, CD52, CD7, CD74, CD79A, CD79B, CDC42EP4, CDCA7L, CDKL5, CFP, CHST8, CLDN11, CLDN8, CNTN1, COBL, COL10A1, COL21A1, COL8A1, COMTD1, COPS9, CORO1A, CORO7, COX14, COX4I2, CP, CPLANE1, CPNE8, CPT1C, CRIM1, CRIP1, CRISP3, CRISPLD1, CRLF1, CRPPA, CRTAC1, CRYBG3, CST6, CST7, CSTA, CTSW, CXCL8, CXCR3, CYBA, CYP4F22, CYP51A1, DDX6, DERL3, DGKI, DHFR, DKK2, DMKN, DOCK9, DOK2, DPEP1, DPY19L4, DSG2, DSG3, DYNC1LI2, E2F7, EBF2, ECSIT, EDIL3, EDN1, EEA1, EFR3B, EGF, EGLN2, EHF, EIF4EBP1, ELOVL2, EMG1, EMID1, EMP1, EMP3, EPHA3, ESRRG, ETFB, EXTL1, F2RL1, FAM13C, FAM161A, FAM174C, FAT1, FAT4, FBXL15, FBXO2, FERMT3, FGF13, FHL5, FILIP1, FKBP2, FLRT3, FMO2, FOXF2, FRMD6, FRRS1, FTO, FUT7, FYB1, FZD6, GADD45GIP1, GK5, GLRB, GMFG, GNB4, GNGT2, GNLY, GOLIM4, GPHRB, GPR143, GPR75, GPX2, GRM4, GYPC, GZMA, GZMB, GZMH, GZMM, HACE1, HAGHL, HAMP, HCST, HEY2, HIF1A, HLA-DPB1, HLA-DRB1, HLA-DRB5, HLA-G, HMCN1, HSH2D, IBA57, ID4, IDO1, IFI27L2, IFI35, IGF1R, IGFLR1, IL1R2, IL1RAP, IL2RG, IL32, IL4I1, INHBA, IRF7, ISG15, ISG20, ITGA10, ITGA2, ITGB1, ITGB8, ITIH3, ITIH6, ITPRID2, JAK3, JAML, JSRP1, KCND2, KIDINS220, KIT, KLF5, KLHDC1, KLHDC7B, KLHL11, KLHL13, KLHL31, KRT81, LAG3, LAMTOR4, LBHD1, LCA5, LEPR, LGALS2, LGALS9, LGR4, LILRA4, LILRA5, LIMD2, LONRF2, LOX, LRP12, LRRC40, LST1, LTA, LTB, LTN1, LYL1, MAMDC2, MANEA, MAP4K3, MATCAP2, MCRIP2, MEF2A, MEGF10, MEI1, MFAP3L, MIA2, MICU3, MIIP, MILR1, MMP13, MMP16, MORN3, MPDZ, MPPED2, MRPL12, MRPL21, MRPL23, MRPL51, MRPL54, MRTFB, MTPN, MTX3, MUCL1, MYBL1, MYL5, MYLK, MYSM1, MZB1, MZT2B, N4BP2, NAA10, NAA38, NCF4, NCMAP, NCR3LG1, NDUFA11, NDUFA13, NDUFA3, NDUFA9, NDUFB10, NDUFB7, NDUFB8, NDUFS6, NEK7, NEURL1, NFAT5, NFKB2, NFKBIE, NHSL2, NICOL1, NIPAL1, NKG7, NOPCHAP1, NOS1AP, NOSIP, NPY1R, NRIP1, NT5C2, NTHL1, OCLN, OXR1, P2RX1, P2RX5, P2RY1, PABPC5, PALM2AKAP2, PCDHB12, PCDHB14, PCDHB3, PCDHB4, PCDHB7, PCDHGA12, PCDHGA6, PCDHGB2, PCDHGB7, PCDHGC3, PCSK1N, PCSK6, PDCD1, PDE11A, PDE1C, PDE3A, PELI1, PGP, PI15, PIK3C2G, PITPNB, PKN1, PKN2, PLA2G2D, PLAAT4, PLAC8, PLCB1, PLCL1, PLD4, PLN, PLOD2, PLS1, PLSCR4, POF1B, POLR2L, PPAN, PREX2, PRF1, PRG4, PRKAA2, PRND, PRR7, PRSS36, PSD3, PSMB9, PSTPIP1, PTGDS, PTGFR, PTGS2, PTMS, PTPN13, PTPN7, PTPRCAP, PTX3, PXDNL, PYCARD, RAB23, RAB33A, RAB5B, RAMP1, RANBP3L, RAPH1, RASA2, RASAL2, RASAL3, RASSF8, RBP5, RDH16, RELB, REM1, RENBP, RERG, REV3L, REX1BD, RNASET2, RNF128, RNF152, RNF169, ROMO1, ROR1, RP2, RPL18A, RPL27A, RPL36, RPL39, RPS10, RPS15A, RPS19BP1, RPS21, RPS26, RSPO3, RYR2, S100A13, S1PR4, SACK1A, SACK1B, SCGB2A2, SCO2, SELENOM, SEMA3C, SEMA6D, SENP7, SERINC5, SERPINA5, SERPINB5, SERPINE3, SHANK2, SHC4, SHISA6, SHISAL1, SHISAL2A, SHPRH, SIGIRR, SIRPG, SIT1, SLC12A6, SLC24A2, SLC25A24, SLC26A2, SLC2A12, SLC38A5, SLC43A1, SLC4A7, SMAD1, SMC4, SMCR8, SMIM5, SNAI3, SNORC, SOCS1, SORBS2, SOX6, SPAG4, SPHK1, SPIB, SPIN4, SPNS3, SPOCK2, SPRN, SPSB2, SRGAP2C, SSR4, STAC3, STK26, STMND1, SULT1C4, SURF2, SUSD5, SYDE2, SYNC, SYT13, TAF2, TBC1D10C, TBC1D8B, TEAD4, TESC, TF, TFF3, TGFB2, THBS1, TIPE2, TLCD1, TMEM100, TMEM108, TMEM158, TMEM160, TMEM163, TMEM205, TMEM47, TMEM65, TMEM86B, TMEM88, TMSB10, TNC, TNFRSF14, TNFRSF18, TNFRSF4, TNFRSF8, TPGS1, TPPP, TPSAB1, TPSB2, TRIM2, TRIM9, TRIQK, TRIR, TRMT1, TSPAN12, TSPAN2, TSPAN32, TSSC4, TSTD2, TTYH1, TUBB2B, TVP23A, TWF2, TYMP, UBA52, UFL1, UQCR11, USP34, USP37, USP53, VAMP5, VGLL3, VMO1, VSNL1, WARS1, WAS, WASHC1, ZAP70, ZBED6, ZBTB38, ZDBF2, ZDHHC20, ZFHX4, ZG16B, ZNF224, ZNF23, ZNF296, ZNF358, ZNF469, ZNF683, ZNF711, ZNF770, ZNF775, ZNF860, ZNHIT2

Column: 13058_2024_1826_MOESM2_ESM.xlsx-clust1vs8-Supplementary_Table_1E_Differential_expression_analysis_of_MyBrCa_Cluster_1_vs_Cluster_8
Genes (384): ABCA12, ABCD2, ACAN, ACAP1, ACHE, ACKR1, ADAMDEC1, ADAMTS16, ADGRG5, ADH1B, ADH1C, ADIPOQ, AGT, AHNAK2, AIM2, ANGPT1, ANKRD30B, ANO2, ANXA2R, AOAH, APOBEC3B, APOBEC3D, APOBEC3G, APOBEC3H, APOC1, APOL3, AQP3, ARSJ, BANK1, BATF, BATF2, BCL2A1, BCL2L14, BDKRB2, BMP2, BMPR1B, BPIFB1, BTLA, C11orf21, C16orf54, C16orf89, C1QA, C1QB, C4A, C4B, C7, CA12, CALHM6, CALML5, CCL19, CCL21, CCL28, CCL8, CCR2, CCR4, CCR5, CCR7, CD19, CD1C, CD2, CD22, CD244, CD247, CD27, CD274, CD38, CD3D, CD3E, CD3G, CD40LG, CD48, CD5, CD52, CD6, CD69, CD7, CD72, CD79A, CD79B, CD8A, CD96, CDH4, CDK5R1, CFD, CHI3L2, CHIT1, CIDEC, CIITA, CLCA2, CLEC10A, CLEC12A, CLEC4E, CLGN, CLPSL2, CLU, COL11A2, COL7A1, CORO1A, COXFA4L2, CRISP3, CRISPLD1, CRTAM, CRYBG2, CSRNP3, CSTA, CTLA4, CTSW, CXCL10, CXCL11, CXCL13, CXCL17, CXCL8, CXCL9, CXCR3, CXCR6, CYP21A2, CYP26B1, CYP4F11, DEFB1, DNAJC5B, DNASE1L3, DPEP1, EBI3, EDIL3, EFR3B, EIF5AL1, ENPP3, EOMES, EPHA3, EPSTI1, ERMN, ESRRG, ETV7, FABP5, FAM107A, FAM3B, FASLG, FAT2, FBN2, FCMR, FCN1, FCRL3, FCRL5, FCRL6, FCRLA, FDCSP, FEZ1, FLRT3, FOSL1, FOXP2, FSIP2, FST, FUT7, GAPT, GBP4, GBP5, GFRA1, GIMAP1, GIMAP5, GIMAP7, GJA1, GJB2, GNGT2, GNLY, GPR171, GPR18, GPX2, GRAP2, GZMA, GZMB, GZMH, GZMK, GZMM, HAS2, HAS3, HBEGF, HCAR2, HCST, HES2, HLA-DMB, HLA-DOA, HLA-DPA1, HLA-DQA1, HLA-DRB1, HLA-DRB5, HMGCS2, HSH2D, HTRA4, ICOS, ID1, IDO1, IFI44L, IFI6, IGLL5, IKZF3, IL12RB1, IL1B, IL1RAP, IL1RN, IL20RB, IL21R, IL2RB, IL2RG, IL33R, IL4I1, IRAG2, IRF1, IRF4, IRF8, IRX4, ITGA3, ITGAL, ITK, JCHAIN, JSRP1, KCNJ15, KLHDC7A, KLHDC7B, KLHDC8A, KLRB1, KLRD1, KRT14, KRT17, KRT5, KRT86, LAG3, LAMA3, LAX1, LCK, LGALS2, LGALS9, LILRA4, LILRB4, LOC102723407, LPAR3, LRP4, LRRC10B, LRRC26, LTA, LTB, LTF, LY9, LYZ, MALL, MAP4K1, MEI1, MESP1, MMP10, MMP16, MOGAT2, MPZ, MS4A1, MT1G, MT1M, MYBPC1, MYOM3, MZB1, NCF1, NKG7, NRK, NSG1, NUGGC, OASL, OR2I1, P2RX1, P2RX5, P2RY1, P2RY10, P2RY8, PALM2AKAP2, PCDH19, PCDHGB2, PCDHGB7, PDCD1, PDE10A, PDE3A, PI16, PIEZO2, PIGR, PIP, PKD2L1, PLA2G2D, PLAAT4, PLAC8, PLIN1, PLP1, POU2AF1, PPARGC1A, PRF1, PRKCB, PRND, PRTG, PSMB9, PTGDS, PTGS2, PTHLH, PTPN7, PTPRCAP, PTPRH, PYGO1, PYHIN1, RAB37, RBP5, RHOH, S100A2, S100A8, S100A9, S1PR4, SACK1A, SAMD3, SAMD5, SASH3, SCGB1D2, SCGB2A1, SCIMP, SCML4, SDR16C5, SECTM1, SELENBP1, SELL, SELP, SERPINA5, SERPINB5, SERPINE1, SFN, SH2D1A, SH3RF2, SHISA6, SIDT1, SIRPG, SIT1, SLA2, SLAMF1, SLAMF6, SLAMF7, SLC44A5, SLITRK6, SMIM22, SNAI2, SOX15, SP140, SPIB, SPNS3, SRARP, STAP1, STC1, STON2, SULT2B1, SUSD5, TAS1R3, TBC1D10C, TBX21, TENM2, TENT5C, TESPA1, TF, TG, TGM1, THEMIS, THRSP, TIGIT, TIMP4, TIPE2, TLR10, TMC5, TMEM100, TMEM156, TMPRSS4, TNFRSF11B, TNFRSF17, TNNT1, TP63, TRAT1, UBASH3A, VCAM1, WFDC2, XCR1, ZAP70, ZBP1, ZFHX4, ZG16B, ZNF683, ZNF699, ZNF831

Column: 13058_2024_1826_MOESM2_ESM.xlsx-clust5vs7-Supplementary_Table_1F_Differential_expression_analysis_of_MyBrCa_Cluster_5_vs_Cluster_7
Genes (436): ABCC2, ABCD2, ABI3BP, ACAP1, ACKR1, ADAMDEC1, ADGRG5, ADH1B, ADIPOQ, AIM2, AKR1C1, ANK1, AOAH, AOC3, APBB1IP, APOBEC3H, ARHGAP15, ARHGAP30, ARHGAP9, ASB2, ATP1A3, BAALC, BANK1, BARX2, BCL11B, BCL2A1, BHMT2, BIN2, BIRC3, BTK, BTLA, C11orf21, C16orf54, C1QA, C1QB, C1orf162, C3, C7, CALHM6, CAPN8, CARD11, CARMIL2, CCDC69, CCL13, CCL19, CCL2, CCL22, CCL8, CCR2, CCR4, CCR5, CCR7, CD163, CD180, CD19, CD1C, CD1D, CD1E, CD2, CD200R1, CD22, CD226, CD244, CD247, CD27, CD28, CD300E, CD300LB, CD37, CD38, CD3D, CD3E, CD3G, CD4, CD40LG, CD48, CD5, CD52, CD53, CD6, CD69, CD7, CD72, CD79A, CD79B, CD80, CD84, CD86, CD8A, CD8B, CD96, CDC6, CEACAM21, CFP, CIDEC, CIITA, CLEC10A, CLEC12A, CLEC4E, CLIC6, CLUL1, CNR1, COL4A4, CORO1A, CPNE5, CPVL, CRTAM, CSF2RB, CST7, CTLA4, CTSG, CTSW, CXCL10, CXCL11, CXCL9, CXCR3, CXCR6, CYBB, CYP4F22, CYTIP, DCSTAMP, DERL3, DES, DHRS9, DNAJC5B, DOCK2, DOK2, EBI3, EOMES, EPSTI1, EVI2B, FABP4, FAM78A, FASLG, FCMR, FCN1, FCRL3, FCRL5, FCRL6, FCRLA, FDCSP, FERMT3, FGD2, FGF10, FGL2, FMO3, FMO5, FOLR2, FOXI1, FOXP3, FPR3, FUT7, FYB1, G0S2, GALNT5, GAPT, GBP1, GBP4, GBP5, GDF9, GFI1, GIMAP5, GIMAP7, GLDC, GLYATL2, GMFG, GNLY, GPBAR1, GPD1, GPR171, GPR18, GPR183, GPR65, GPX3, GRAP2, GZMA, GZMB, GZMH, GZMK, GZMM, HCLS1, HCST, HLA-DMB, HLA-DOA, HLA-DOB, HLA-DPA1, HLA-DPB1, HLA-DQA1, HLA-DQA2, HLA-DQB1, HLA-DQB2, HLA-DRA, HLA-DRB1, HMCN2, HSD11B1, HSPB6, HSPB7, IBSP, ICOS, IDO1, IGLL5, IKZF1, IKZF3, IL10, IL10RA, IL12RB1, IL16, IL18R1, IL18RAP, IL1R2, IL21R, IL2RA, IL2RG, IL32, IL4I1, IL7R, IRAG2, IRF4, IRF8, ITGAD, ITGAL, ITGB7, ITK, JAK3, JAKMIP1, JAML, JCHAIN, JSRP1, KBTBD8, KCNA3, KCNIP2, KIF21B, KLB, KLHDC7B, KLHL6, KLRB1, KLRD1, KLRG1, LAG3, LAIR1, LAMP3, LAX1, LCK, LCN2, LCP1, LCP2, LGALS2, LILRA4, LILRB1, LILRB5, LIMD2, LIPE, LOC102723407, LONRF2, LPAR3, LTA, LTB, LY9, LYZ, MAP4K1, MCOLN2, MEGF10, MEI1, MFNG, MMP13, MPEG1, MS4A1, MS4A4A, MS4A6A, MX2, MYBPC1, MYO1G, MZB1, NAT1, NCF1, NCF4, NCKAP1L, NEK10, NKG7, NLRC3, NLRC5, NUGGC, OASL, ODAD3, OR2I1, P2RX1, P2RX5, P2RY10, P2RY6, P2RY8, PARP15, PARVG, PATL2, PCOLCE2, PDCD1, PDCD1LG2, PDE3B, PDE6G, PEG10, PI15, PIK3CG, PIM2, PIP, PLA2G2A, PLA2G2D, PLA2G7, PLAC8, PLEK, PLIN1, PLIN4, POU2AF1, POU2F2, PPP1R16B, PRF1, PRG4, PRKCB, PRKCQ, PSD3, PSMB9, PSTPIP1, PTGDS, PTHLH, PTPN22, PTPN7, PTPRC, PTPRCAP, PYHIN1, RAB33A, RAB3C, RASAL3, RASGRP2, RBP4, RGS18, RIMS4, RIPOR2, RNASE1, RNASE6, RSAD2, RUFY4, S100A8, S100A9, S1PR4, SAA2, SACK1A, SAMD3, SAMSN1, SASH3, SCIMP, SCML4, SEL1L3, SELE, SELL, SELP, SELPLG, SGK3, SH2D1A, SH2D2A, SHISAL2A, SIGLEC1, SIRPB1, SIRPG, SIT1, SLA, SLA2, SLAMF1, SLAMF6, SLAMF7, SLAMF8, SLC14A1, SLC16A6, SLC19A3, SLC1A1, SLC7A2, SLFN12L, SLITRK6, SNX20, SOCS1, SOX11, SP140, SPIB, SPN, SPOCK2, SRGN, STAP1, STAT4, TACR1, TAGAP, TASL, TAT, TBC1D10C, TBX21, TDO2, TESPA1, TFEC, TFPI2, THBS4, THEMIS, TIGIT, TIMP4, TIPE2, TLR10, TLR8, TMC8, TMEM150B, TMEM156, TMPRSS4, TNFRSF17, TNFRSF1B, TNFRSF8, TNFRSF9, TNFSF13B, TNFSF14, TNFSF8, TOX, TOX2, TRABD2A, TRAF3IP3, TRAT1, TRPV2, TSPAN32, UBASH3A, UNC13A, UTS2, VPS50, VSTM2L, WAS, WDFY4, WNT10A, WNT11, XCL1, XCR1, ZAP70, ZBP1, ZC3H12D, ZNF683, ZNF831

Column: 13058_2024_1826_MOESM2_ESM.xlsx-clust4vs5-Supplementary_Table_1H_Differential_expression_analysis_of_MyBrCa_Cluster_4_vs_Cluster_5
Genes (32): ANK1, BCHE, CA2, CES3, CORO6, CPS1, CRISP3, CRTAC1, CST2, EPHA3, FCRLB, FGFR4, GNG4, KCNK3, MUCL1, MYBPC1, NAV3, NRG2, OSR1, PCSK1N, PDE1C, PIP, PSCA, RAB3B, RELN, SSTR2, STUM, SYP, TFPI2, UNC13A, VSTM2L, ZNF385B

Column: 13058_2024_1826_MOESM3_ESM.xlsx-clust1avs5-Supplementary_Table_2A_Differential_expression_analysis_of_Hierarchical_Cluster_1_vs_Cluster_5
Genes (392): ABCA10, ABCA6, ABCA8, ABCA9, ABCD2, ABI3BP, ACKR1, ADAM12, ADAMTSL3, ADGRD1, ADH1B, ADH1C, ADIPOQ, AFF3, AGR2, AGR3, AKR7A3, AKR7L, ANGPTL1, ANK2, ANKRD44, AOC3, AOX1, APLP1, AQP3, ARHGAP20, ASIC3, ASPN, ATP13A4, ATP5ME, BANK1, BCAS1, BHLHE22, BHMT2, BIRC3, BMX, BTLA, C11orf21, C16orf54, C1QTNF7, C1S, C6orf52, C7, CA12, CA14, CACNA2D2, CAMK2B, CAMK4, CAPN8, CARD11, CAVIN2, CCDC78, CCL19, CCL21, CCNP, CCR2, CCR4, CCR7, CD19, CD1C, CD1E, CD200R1, CD22, CD226, CD28, CD3E, CD3G, CD40LG, CD5, CD69, CD79A, CD79B, CD96, CDK15, CEACAM5, CFAP144, CFH, CHL1, CHRDL1, CHST8, CIDEC, CILP, CKMT1A, CKMT1B, CLDN11, CLEC10A, CMKLR2, CNFN, CNTN4, COL10A1, COL11A1, COL11A2, COL12A1, COL17A1, COL4A3, COL4A4, COL6A6, COL8A1, CORIN, COX6C, CPB1, CPLX1, CPNE7, CR1, CRISP3, CSF2RB, CST1, CSTA, CTSG, CX3CR1, CXCL12, CXCL13, CXCL9, CYP1B1, CYP2B6, CYP4B1, CYSLTR1, CYSLTR2, CYSRT1, DCN, DEGS2, DISP2, DKK2, DNAAF1, DNAJC12, DNALI1, DNM3, DOC2A, DOCK11, DPT, DPYD, DUSP4, ECM2, EEF1A2, EFEMP1, ENPP3, ENTPD8, EOMES, EVI2B, F12, F13A1, F2RL2, FABP5, FAIM2, FAP, FBXO2, FCER1A, FCMR, FCRL3, FCRL5, FCRL6, FCRLA, FFAR2, FGF7, FGL2, FHL1, FHL5, FMO1, FOXA1, FREM1, FYB1, GALNT15, GAPT, GATA3, GIMAP6, GIMAP7, GLYATL2, GP2, GPAT2, GPD1, GPR141, GPR171, GPR18, GPR34, GRM4, GSTM5, GUCY1A2, GZMK, HAGHL, HEG1, HGF, HMCN1, HMCN2, HMGCS2, HPGD, HSPB6, HSPB7, HTR2B, IGF1, IKZF1, IKZF3, IL16, IL1RN, IL21R, IL2RB, IL7R, INHA, IRAG2, IRF8, ITGA4, ITK, ITM2A, JCHAIN, KCNA3, KCNH2, KIF12, KL, KLHDC9, LAX1, LMOD1, LRCH2, LRP2, LRRC10B, LRRC15, LRRC55, LRRC73, LRRK2, LRRN3, LRRN4CL, LTB, LTBP2, LTF, LUM, LY9, LYVE1, LYZ, MAB21L1, MAB21L4, MCRIP2, MEOX2, MFAP4, MISP, MLPH, MMRN1, MRPL12, MRPL23, MRPS30, MS4A1, MUCL1, MYBPC1, MYH11, NDUFAF8, NDUFB7, NEURL1, NGFR, NKAIN1, NME1, NOVA1, NPAS1, NTHL1, NUGGC, ODAD3, OGN, OMD, P2RY10, P2RY12, P2RY14, P2RY8, PARP15, PCDH18, PCDHGA12, PDE1A, PDE1C, PI16, PIGR, PIK3CG, PLA2G2C, PLA2G4F, PLIN1, PLIN4, PLN, PLSCR4, PLXNC1, PODN, PPP1R16B, PPP1R36, PREX2, PRKCB, PROX1, PRR15, PTGDS, PTGER2, PTGFR, PTHLH, PTPRC, PTPRN2, PYHIN1, RAB26, RAPGEFL1, RASGRF2, RASGRP2, RDH16, RET, RGS18, RGS22, RHOV, RIPOR2, RND2, RNF157, RPS10, RSPH1, RUNX1T1, S100A13, S100A14, S100A2, S100P, S1PR1, SAMD3, SCARA5, SCGB1D2, SCGB2A2, SCML4, SCUBE2, SDR16C5, SELE, SELL, SELP, SEMA3D, SFRP2, SFRP4, SH2D1A, SHISA6, SLAMF1, SLAMF6, SLC1A2, SLC24A2, SLC27A5, SLC44A4, SLC7A2, SLCO2A1, SLFN12L, SMIM22, SMKR1, SORBS1, SOX15, SPARCL1, SPC24, SPEF1, SPN, SPTBN4, STAP1, STC1, STK32B, SUCNR1, SULF1, SULT1C4, SVEP1, SYNE1, SYNPO2, SYT1, SYT13, TAT, TCAP, TEK, TESPA1, TFEC, TFF1, TFF3, TGFBR2, TGM2, THEMIS, THRSP, THSD7A, TIGIT, TLCD1, TLR10, TLR7, TLR8, TMEM255A, TMPRSS6, TMT1B, TNFRSF11B, TNN, TNXB, TRAT1, TRIM7, TSPAN1, TTC36, TTC6, VCAM1, VGLL3, VNN1, VSTM2L, WDFY4, WNK4, XCR1, ZBTB16, ZEB1, ZFPM2, ZMYND10, ZNF366, ZNF831

Column: 13058_2024_1826_MOESM3_ESM.xlsx-clust2vs5-Supplementary_Table_2C_Differential_expression_analysis_of_Hierarchical_Cluster_2_vs_Cluster_5
Genes (630): AARD, ABCA4, ABCA6, ABCA8, ABCA9, ABCB1, ABCC11, ABCD2, ABI3BP, ACAP1, ACHE, ACKR1, ACSM5, ADA2, ADAMDEC1, ADAMTS16, ADGRB1, ADGRG5, ADH1B, ADH1C, AGT, AIM2, AKNA, AKR7L, ALDH1A1, ALOX15B, ANK2, ANKRD22, ANKRD44, AOAH, APBB1IP, APLP1, APOBEC3D, APOBEC3G, APOBEC3H, APOL1, APOL3, APOL6, AQP3, AR, ARHGAP15, ARHGAP25, ARHGAP30, ARHGAP9, ARTN, ASIC1, ASIC3, ATG9B, ATP6V1B1, BAALC, BANK1, BATF2, BCL2L14, BEGAIN, BHLHE22, BIN2, BIRC3, BPIFB1, BSN, BTK, BTLA, BTN3A1, BTN3A3, C11orf21, C16orf54, C1QB, C1QTNF7, C1S, C7, CA14, CACNA2D2, CALB2, CALHM6, CALML5, CAMK2B, CAMK4, CAPN8, CARD11, CASKIN1, CASP10, CAVIN2, CBARP, CCDC69, CCL11, CCL19, CCL21, CCL22, CCND2, CCR1, CCR2, CCR4, CCR5, CCR7, CD160, CD19, CD1C, CD1D, CD1E, CD2, CD200R1, CD22, CD226, CD244, CD247, CD27, CD274, CD28, CD37, CD38, CD3D, CD3E, CD3G, CD4, CD40, CD40LG, CD48, CD5, CD52, CD53, CD6, CD69, CD7, CD74, CD79A, CD79B, CD80, CD84, CD8A, CD96, CEACAM21, CEACAM6, CENPV, CERKL, CFB, CFP, CHRDL1, CIITA, CILP, CLEC10A, CLEC12A, CLEC2D, CLIC2, CNFN, COL11A2, COL4A4, COL6A6, COL7A1, COL9A3, CORO1A, COXFA4L2, CPA3, CPB1, CPLX1, CPS1, CPVL, CR1, CRABP1, CRISP3, CRLF1, CRTAC1, CRTAM, CSF2RB, CSPG4, CST1, CST7, CTLA4, CTSG, CTSS, CTSV, CTSW, CXCL10, CXCL11, CXCL12, CXCL13, CXCL8, CXCL9, CXCR3, CXCR6, CYBB, CYP1B1, CYSLTR1, CYSLTR2, CYTIP, DHRS2, DHRS9, DISP2, DKK2, DMKN, DNAAF1, DNAH2, DNAJC5B, DOC2A, DOC2B, DOCK10, DOCK11, DOCK2, DOCK8, DOK2, DOK7, DPEP1, DPEP2, DPT, DPYD, DSC3, DSG3, DYNC1I1, EAF2, EBI3, EEF1A2, EFR3B, EIF5AL1, ELOVL4, ENHO, ENO2, ENPP3, ENTPD8, EOMES, EPSTI1, ERAP2, EVI2A, EVI2B, EXTL1, F2RL2, F5, FABP4, FAM178B, FAM43B, FAM78A, FASLG, FBN2, FCER1A, FCMR, FCN1, FCRL3, FCRL5, FCRL6, FCRLA, FGD2, FGF7, FGL2, FLI1, FLT3, FMO1, FOSL1, FOXP3, FPR3, FREM1, FUT7, FYB1, GAB3, GAPT, GBP1, GBP2, GBP4, GBP5, GCSAM, GFI1, GIMAP1, GIMAP2, GIMAP4, GIMAP5, GIMAP6, GIMAP7, GIMAP8, GJB2, GLYATL1, GMFG, GNLY, GP1BA, GPAT2, GPR132, GPR141, GPR171, GPR18, GPR183, GPR34, GPR65, GPR82, GRAP2, GRIN2C, GRIN3A, GZMA, GZMB, GZMH, GZMK, GZMM, HCST, HEY2, HGF, HLA-DMA, HLA-DMB, HLA-DOA, HLA-DOB, HLA-DPA1, HLA-DPB1, HLA-DQA1, HLA-DQA2, HLA-DQB1, HLA-DQB2, HLA-DRA, HLA-DRB1, HLA-DRB5, HMGCS2, HR, HSD11B1, HTR2B, HTRA4, HVCN1, ICOS, IDO1, IER3, IFI44L, IGF1, IGLL5, IGSF6, IGSF9B, IKZF1, IKZF3, IL10, IL10RA, IL12RB1, IL16, IL18BP, IL18RAP, IL20RB, IL21R, IL24, IL2RA, IL2RB, IL2RG, IL7, IL7R, INHA, INPP5D, IRAG2, IRF1, IRF4, IRF8, IRX1, IRX4, ITGA4, ITGAD, ITGAL, ITGB7, ITK, ITM2A, JAK3, JAML, JCHAIN, JSRP1, KBTBD8, KCNA3, KCNE4, KCNIP3, KLHDC7A, KLHDC7B, KLHDC8A, KLHL6, KLRB1, KLRD1, KLRG1, KMO, KRT14, KRT17, KRT5, KRT6B, KRT81, LAG3, LAMP3, LAX1, LCK, LCP1, LCP2, LGALS2, LGI2, LGR6, LILRA1, LILRA4, LILRB1, LILRB4, LILRB5, LOC102723407, LONRF2, LPXN, LRATD1, LRP2, LRRC10B, LRRC55, LRRC73, LRRK2, LRRN3, LSAMP, LTA, LTB, LTF, LY9, LYPD5, LYZ, MAB21L1, MAP4K1, MAPK15, MEI1, MELTF, MESP1, MFAP4, MFNG, MMRN1, MNDA, MOXD1, MPEG1, MPP2, MRPL12, MS4A1, MS4A4A, MS4A6A, MS4A7, MTCL1, MUCL1, MYEOV, MZB1, NCF1, NCF4, NCKAP1L, NEURL1, NFAM1, NFATC2, NGEF, NKG7, NLRC3, NOVA1, NR2F1, NRARP, NUGGC, NXPH4, ODAD1, ODAD3, OGN, OLFM2, OMD, OR2I1, OTULINL, P2RX1, P2RY10, P2RY12, P2RY13, P2RY14, P2RY8, PAQR5, PARP14, PARP15, PARVG, PATL2, PCDH19, PCSK1N, PDCD1, PDCD1LG2, PDE6G, PHLDA2, PIGR, PIK3AP1, PIK3CG, PKP1, PLA1A, PLA2G2D, PLAAT4, PLAC8, PLD4, PLEK, PLIN1, PLP1, PLPPR3, PLXNC1, POU2AF1, POU2F2, PPARGC1A, PPFIA4, PPP1R16B, PRF1, PRKCB, PRKCQ, PSTPIP1, PTAFR, PTGDS, PTGFR, PTGS2, PTHLH, PTPN22, PTPN7, PTPRC, PTPRCAP, PTPRO, PXDNL, PYHIN1, RAB33A, RAB37, RAC2, RASAL3, RASGRP2, RCOR2, REEP2, RGS18, RGS22, RIPOR2, RIPPLY3, RNASE6, RND2, RNF128, RUFY4, S100A1, S100A2, S1PR4, SAMD3, SAMD9L, SAMHD1, SAMSN1, SASH3, SCIMP, SCML4, SCNN1G, SDK2, SELE, SELL, SELP, SELPLG, SEMA3B, SERPINA5, SERPINB5, SH2D1A, SHISAL2A, SIGLEC10, SIGLEC8, SIRPG, SIT1, SLA, SLA2, SLAMF1, SLAMF6, SLAMF7, SLAMF8, SLC40A1, SLC8A1, SLC9A9, SLFN12L, SLFN5, SLITRK6, SNAI3, SNORC, SNX10, SNX20, SOWAHA, SOX15, SP140, SPIB, SPN, SPOCK2, SPTBN4, ST8SIA4, STAP1, STAT1, STAT4, STC1, STK32B, STX11, SUCNR1, SULT1C2, SVEP1, SYNPO2, SYT13, TAGAP, TAP1, TASL, TAT, TBC1D10C, TBX21, TENT5C, TESPA1, TF, TFEC, TFF3, THEMIS, THRSP, TIGIT, TINCR, TLR10, TLR4, TLR7, TLR8, TMC8, TMEM130, TMEM156, TMEM163, TMEM255A, TMEM273, TMEM59L, TMPRSS4, TNFAIP8, TNFRSF10D, TNFRSF11B, TNFRSF17, TNFRSF9, TNFSF13B, TNFSF14, TNFSF8, TNNT1, TOX, TRANK1, TRAT1, TRIM22, TSPAN32, TTYH1, TUBB2B, UBASH3A, UTS2, VAV1, VAX2, VCAM1, VNN2, WDFY4, WIPF1, WNK4, WNT11, XCL1, XCR1, ZAP70, ZBP1, ZBTB16, ZC3H12D, ZDHHC11B, ZNF683, ZNF831
